Paper: PMC7062521
Source: Rummagene, which extracts columns of genes from supplementary tables. Genes are given as human symbols even where the study used another organism, and not in the table's order.

Column: JEM_20181757_TableS1.xlsx-gsea_m2_genelist-Table_S1_Preranked_gene_lists_for_M2_macrophages
Caption: (Riquelme et al., 2013) and GSE51466 (Taguchi et al., 2014; Fig. 1 E and **Table S1**)  lists preranked genes for M2 macrophages  Click here for additional data file
Genes (439): H1-5, CNRIP1, COLEC12, HBEGF, GPR176, EGR2, TK1, CXCL14, SCIN, INKA2, F13A1, TMEM158, DEPTOR, ABLIM1, EXO1, THSD1, FFAR4, SMPD3, DOK7, LIFR, BTBD17, TFRC, DGKG, WDR90, NEK6, FAH, CDCA7, SLC5A11, ALDH18A1, AMZ1, PLXDC1, ST8SIA4, CKAP2, CCR3, NIM1K, RGS2, QPCT, KLHL3, APEX1, DCTD, EPAS1, SAMD4A, CEACAM19, DEPDC1B, CERS4, TMEM154, SLCO2B1, NUF2, CDR2L, DUSP9, DNPH1, DIO2, AFAP1L1, B4GALT4, SVIP, RBPMS2, MAP2, DHRS9, JSRP1, ADSS1, BCAR3, NEK2, PLXNC1, PADI4, CGREF1, GCNT1, CHST3, POLE2, STEAP3, CITED4, CIT, ITGAX, C1QTNF12, RTKN, GATA2, ANKRD36, MCM2, RNF144B, CENPF, CD9, TPM2, GAS6, LTF, SQLE, PCK2, MCF2L, NEIL3, TACC2, MAP7, ANGPT4, ITGB5, TMEM191C, BEX1, ARVCF, CTSK, ALDH1A2, E2F7, PPP1R1A, MTSS1, ADD3, FGFR1, MRC1, MMP12, XRCC5, NPL, UCP2, CLSTN1, CELSR1, DUSP4, IGF1, STAC2, UNC45B, CCDC80, MCTP1, MMP8, POFUT3, ZFYVE28, CBFA2T3, BRCA2, CAVIN1, GPR183, ST6GAL1, RNF180, TRIM2, BUB1, CDC42EP3, TREML1, NCAPG, CKAP4, TIMP2, ARAP3, CDCA3, LMOD3, SESN1, RHOJ, NCAPH, PLXDC2, IDI1, LAMA3, DACH1, SULF2, ELOVL6, CHST11, NRCAM, IL33R, KIF15, GAPT, RRAS2, RPL10A, BDH1, MMP10, NR1D1, PADI2, SLC1A5, PDGFA, RAB19, RGS16, ERCC6, TRERF1, EPS8, LRFN4, ARHGAP19, APBB2, MYC, PKP2, MAP6, CRPPA, CDCA2, IL31RA, PLXNA4, UBE3D, LRRC39, EEF1A2, PALD1, IQGAP3, EMP2, SPINT1, TUBA8, PAM, IGSF3, AQP11, SPC24, PCYOX1L, ASPNAT, KSR2, PLK1, RBP4, MATK, ACOT4, OIT3, PTGS1, KIF20A, ANKRD13B, IPCEF1, ABCD2, CD276, TNFSF8, SCD5, VASN, CKB, HNMT, PRPS1, EMP1, TOM1L1, LRRC17, AP1S3, LRR1, ALOX5, NPAS4, YIPF7, HCN3, DUT, DHCR24, ZRANB3, DAB2IP, HEBP2, HEBP1, IL36R, EPHX1, KIF11, CPEB1, ARMC2, FASN, GPRC5C, MRGPRE, MAMDC2, PLEKHF1, RGS18, ARHGAP6, SYNGR1, CABLES1, RAMP1, LRIG1, CDK20, PBK, RNF150, SOX4, RARB, PDLIM1, AQP3, MGST3, SLC9A9, MMP9, RAB11FIP4, THBD, NUSAP1, PLSCR4, HFE, RASGRP3, EYA1, MSH5, CKAP2L, EEF2K, IRF4, P2RY1, FBLN5, TM4SF19, ELOVL7, WTIP, ALDH1L2, GMPR, SLC37A2, HMGA2, NKAIN1, ARHGEF4, MAN2A2, ITGA6, ANKRD55, ANGPTL4, RRM2, EFR3B, DAGLA, ENPP1, NCS1, SMO, DTL, FBXL16, ADGRL2, DENND2C, SHISA9, AK1, FAM110B, PRUNE2, KIF23, TMEM150A, RAB3IL1, BOK, CHN2, RHBDF1, FABP4, TMEM119, SLC39A12, WWC1, CCR2, GSPT2, OCSTAMP, PPM1J, FGF11, CMBL, TMEM26, KIAA1217, SPHK1, S100A4, KIF4A, PROKR1, CRACR2B, CEBPA, CDH1, ADCY3, DAB2, CCL24, PRKAR1B, FN1, SKA1, DHCR7, NUP210, POMGNT2, DCSTAMP, VSIG10, IER5L, HTR2B, TEX9, MMP13, RPP40, CD109, KCNE3, RASSF8, CD28, FZD4, S100A9, LPIN1, CLEC10A, LDLRAD3, CDCA7L, SCRN2, DHRS3, RAD51AP1, FLT1, LMTK1, TPCN1, PIMREG, BCAT1, TMEM37, LMO1, SYNE3, ITGB3, TSPAN5, TMEM144, LTB4R, CX3CL1, PENK, NAV1, CD300LD, IL1RAP, ECHDC3, SLC7A4, FADS3, ACAP1, RHD, CHEK1, ATP6V0A1, SULT1A1, CCNB1, RNASE4, GALNT9, OLFM1, ANXA3, MAP2K6, SOCS2, AK8, CD34, CCDC88C, LRRC27, PLA2G5, MEF2C, CEP55, PTER, CHST7, ANXA1, CCNB2, ANGPTL2, NEURL2, IDH2, MPO, USP2, ARG1, KIF2C, SH3PXD2A, TOP2A, METTL27, IRAG2, PPARG, ASB4, SLC30A4, ATP6V0D2, UCK2, RAD51, ABCB4, MAFB, CD24, SORT1, SMARCA1, DDX4, DAGLB, NR2F1, RASGRP2, THRA, PDE1C, PADI3, ICA1, ACOT1, NLRP10, GPRASP3, MBOAT2, CXCR4, CHAC1, CDC20, PYCR1, RAB4A, GRIA3, SARDH, PHGDH, FAM78B, EYA4, LAT, GPD1, DIPK1B, NES, IFI27, G0S2, SIGLEC5, GASK1B, ZFP30, GATM, CNR2, ARL15, CCNA2, SPAG5, RTN4RL1

Column: JEM_20181757_TableS1.xlsx-gsea_m2_genelist-Unnamed_1
Caption: (Riquelme et al., 2013) and GSE51466 (Taguchi et al., 2014; Fig. 1 E and **Table S1**)  lists preranked genes for M2 macrophages  Click here for additional data file
Genes (252): FSIP2, AGAP1, IDH2, PRKAR1B, CEBPA, POLA1, SGO2, PRPS1, KCNJ3, LONRF3, PDXK, MARS2, CLEC7A, SLC40A1, CMBL, RPP40, GAS6, DNMT3A, IGFBP4, BCAR3, B3GNT7, ERCC6, ARG1, CENPP, DNAH11, ZWILCH, TRA, LCN9, NUF2, TIPE3, AWAT2, WEE1, PMP2, MCF2L, GDF15, DPPA5, SPAG5, BUB1B, LTF, ITGB3BP, ARHGAP19, TK1, SLC17A3, P2RY1, CDKL2, CBLB, CEP55, SULF2, CCL24, KIF4A, SCTR, CDCA3, IL6ST, RBBP4, SHCBP1, CLSPN, CCNB1, TRAPPC2, NRCAM, TEX9, ARHGEF4, FABP4, TIMP2, TSNAXIP1, BRIP1, CBFA2T3, LRFN2, GPR183, SLC38A4, MYOM1, KIF11, CDCA8, AQP1, NDC80, SYNGR1, PIP5K1B, H3C8, APH1B, PLXNC1, TECTB, ARL11, RAB13, SLC15A2, TSPAN5, SORT1, LYZL4, PPARG, TNFRSF17, ANGPTL7, NR1D1, TCEAL5, TMEM26, BRCA2, MATK, DAGLB, TSPAN33, KNL1, MRC1, EDNRB, BEX1, DMD, SOWAHD, TRERF1, NEIL3, ATP6V0D2, CD300LB, MICAL1, GATM, MASTL, KRTAP5-2, TBC1D4, SFRP2, FDFT1, NUSAP1, RGS2, KLF4, CLIP4, MBOAT1, LIPN, MMAA, FOSB, CCDC3, ANLN, AGBL2, STAB2, TPP1, LPL, SAA4, ATP1A3, SCN3A, TMEM151A, IL17RB, CES5A, SSR1, ECT2, PCYOX1L, EEF1A2, CRIP1, MEGF9, ANKRD55, TFRC, EGR2, KIF15, MSMB, NSL1, MAP4K1, ST6GAL1, GNAT3, CKB, CIDEC, CD34, ADSS1, ZMAT3, CD9, SLC39A12, VWF, ASB3, LIPA, GSG1, ARHGAP6, MTSS1, SLC26A6, POLR3G, KLRC3, RCAN2, BSN, KIF20B, TMEM154, IGF1, SLC25A13, KNTC1, RAB3IL1, MND1, TANC2, CP, PALB2, CLDN11, PMCH, DHRS9, RYR1, PTGS1, CXCR4, DCSTAMP, CTSA, CD96, CD36, STAC, CFH, S100A4, DPPA3, PHGDH, CCNA2, KIF23, DEPDC1B, DUT, NR2F6, FSD2, ROS1, AWAT1, UBE2C, FLT1, GCNT1, BIRC5, ISL2, ARMC2, MMP12, HOXC11, BUB1, LRRC27, SLC36A2, NEK2, KSR2, IQGAP3, QPCT, QDPR, KIF20A, KIF18A, LRR1, GNGT1, STMN2, NUP210, STMN1, CDCA7L, GPD1, SLC9A9, ASPM, RAD51, SMAP2, EDIL3, ATP6V0A1, GFI1, HIP1, E2F2, BTLA, CD28, CENPA, CENPN, ITGAX, NRP1, AMIGO2, ITGB3, TMEM144, RNF144B, ETV1, ALOX5, GDA, IRF4, DTL, IDH1, GRM6, DEPTOR, STXBP5
